Gene lists read by software from the paper's tables and supplementary files (Rummagene). Names were converted to human gene symbols, whatever the organism studied; row order is not kept.

Genes (22): ACTA2, ALOX15, ANXA1, CD68, CMKLR1, COL1A1, COL3A1, COL5A1, EDN1, ELN, FN1, FPR2, IL10, IL6, LOX, MRC1, PDPN, PTGES, S100A4, SCX, TGFB1, TNC
Column: 41598_2024_Article_66038.nxml-Table_1-Gene

Genes (8): ACTA2, COL1A1, COL3A1, LOX, S100A4, SCX, TGFB1, TNMD
Column: 41598_2024_Article_66038.nxml-Table_2-Gene

Genes (27): ACTA2, ALOX15, ANXA1, CMKLR1, COL1A1, COL3A1, COL5A1, EDN1, ELN, FN1, FPR2, IL10, IL6, LOX, MKI67, MRC1, PDPN, PPIA, PTGES, RPLP0, S100A4, SCX, TGFB1, TNC, TNMD, UBC, YWHAZ
Column: 41598_2024_66038_MOESM1_ESM.docx-0-Unnamed_1

Paper: PMC11222440
